Paper: PMC11751966
Source: Rummagene, which extracts columns of genes from supplementary tables. Genes are given as human symbols even where the study used another organism, and not in the table's order.

Column: bmjopen-15-1-s001.docx-2-CINAHL
Genes (14): PSMD1 RPS13 RPS15 RPS16 RPS17 RPS18 RPS19 RPS20 RPS21 RPS23 RPS24 RPS25 RPS26 RPS5
